Paper: PMC7807074
Source: Rummagene, which extracts columns of genes from supplementary tables. Genes are given as human symbols even where the study used another organism, and not in the table's order.

Column: 41598_2020_80178_MOESM2_ESM.xlsx-Sheet1-Unnamed_1
Caption: abundant, with 178 downregulated and 254 upregulated in cKO ovaries (Fig. 4b; Supplementary Table **S1**)  Supplementary Table 1
Genes (327): CCDC187 VSX2 STXBP5L CASQ1 NR6A1 CPEB1 PKD2L2 LHX9 SLC45A3 DAZ2 CCDC169-SOHLH2 ZFP57 RGS7BP KCNIP1 CNNM1 NMUR2 NFE2 DKK2 ARX TRIM10 PCP4 INA FAM151A GDPD1 MAMDC2 NEIL2 CRABP1 PLAC8 SLC30A3 DBNDD1 EXD1 CACNA1I KCNIP4 TMEM200C UNC13C SYNPO2 CCNA1 S100A8 SELP DENND6B PXYLP1 MDM4 KLF8 TAL1 EGR1 NR5A2 LYPD3 FGFBP1 RPL10L SP7 YDJC LENG8 MMD WFIKKN2 CCDC3 KRT79 DNAH17 CYP2W1 PRDM1 CA2 MORC1 TRANK1 CXCR2 CBLN2 HSD17B1 CSF3R MOS MYL9 CYP46A1 CLVS2 SERPINA1 FETUB S100A9 TCL1A VPS13A KBTBD8 CATSPERG AICDA POU4F1 MMP8 CRABP2 ECRG4 TFAP2A CALB2 HOXD9 COL7A1 TRPV2 CNMD GPR3 SLC6A13 HOXD11 MAMDC4 SMC1B SHISA6 SALL1 CCDC73 LTB4R PGF BCL2L10 OLFM4 FRZB NPY1R ITGB2 CNTNAP4 ATP2A3 NKD2 DNAH10 GAL3ST3 CNTN3 SLC6A7 KCNT1 FBXO43 MPO MMP9 CLSTN2 AIFM3 PSD2 ZPLD1 IGFN1 RAB39B SYT12 NR5A1 NTF3 AMHR2 RPL39 RAB11FIP4 CRB1 KLK10 NLRC5 TLE2 NOS1 MYT1L CA4 ANGPTL6 LONRF3 NPHS2 PLXNC1 NFKBIZ SELL HOXD10 FAT3 LIN28B ENTPD1 ADARB2 C12orf56 ADRA1D LMNTD2 SAPCD1 KIT TMEM171 SELPLG VRTN TRHDE KCNJ8 CTSE H1-8 TP63 HAND2 MIOX CD79B NEXMIF MYC ERVFRD-1 MCEMP1 DDX4 ESR2 SLITRK1 CCDC184 ERO1B TCF24 CD19 VSIG2 TFAP2C PIK3C2G CNTNAP5 BST1 ANKS4B LRRC15 ERICH5 TMEM200A SPHKAP PCSK9 SYCP2 RBM44 KCNK18 FBXO32 SYCE1 CHRM3 GPAT2 C10orf90 RORB GOT1L1 IGFLR1 CCNE2 CHST8 TDRD1 CORO6 NTN1 NRG4 EYA4 VAMP1 APCDD1 SLC6A2 HSPB7 ELAVL2 GNAL CDKN2A DOCK3 LIPG ARFGEF3 DSCAML1 CCDC150 SGSM1 FOS SLC4A1 BMP15 SYT16 KCNJ3 SPTA1 HOXA11 ATP8A2 PCDH15 PDE4C A2M RHEBL1 HOXA10 DMRTA1 TRIM71 OSBP2 CECR2 MAEL SLC49A3 CORO1A EFCC1 TH CYP2U1 NIBAN3 PPP1R14A SAMD7 KLB PRDM9 C16orf96 ANGPTL7 CPEB3 IL34 DOK6 CITED1 GRIA1 POPDC2 TDRD5 TTLL3 DIO2 GATA3 SLC26A8 IHO1 RAPGEFL1 KPNA7 B3GAT1 PGLYRP1 SALL4 PLA2G4C MAP7D2 ACTA1 FKBP6 PIWIL2 CPXM2 SHCBP1L PSD ERMAP ZFP42 PLEK2 CATSPERD HCAR1 LAMA1 SYT13 SYT14 PLB1 ASTL RNF144B CXCL1 TOX2 TEX15 LRRC26 RGS11 PRRT2 GRID2 ATP12A GDF9 CNPY1 OLAH ACAP1 SCN5A FBXO40 CCDC172 CPB2 MOV10L1 CAP2 ADAMTS16 TMEM100 OSR2 KRT13 DNAI7 ALOX12B TUBB3 ASIP SLC22A3 ZSWIM5 CDH23 SYCP2L PADI4 FRMPD1 THY1 CEND1 STK36 ATP2C2 POU2AF1 CPSF4L HP GAP43 PRAMEF12 MYOZ3 CXCL14 GPR143 S100A14 CASP1 NDP CFAP90
